Paper: PMC6180950
Source: Rummagene, which extracts columns of genes from supplementary tables. Genes are given as human symbols even where the study used another organism, and not in the table's order.

Column: medscimonit-24-6840.nxml--Site
Caption: patients and worsened in three patients, even after conservative treatment with mannitol and steroids (**Table 3**)  General information of the patients who got surgery after radiotherapyT4C2T3T12T5C2–C4T11
Genes (5): CD6, SLC25A5, C2, CD4, CD2
